Gene lists read by software from the paper's tables and supplementary files (Rummagene). Names were converted to human gene symbols, whatever the organism studied; row order is not kept.

Genes (27): ME1, SND1, CLINT1, STAU2, INVS, ZFP90, RSRP1, C2CD5, ALPK2, NEB, CTNNBL1, MYH4, RBFOX2, ABI3BP, AP5S1, ZNF470, MYBPC1, PEMT, TBC1D31, ATRN, NCOR1, INSR, MTMR1, ELN, LRRFIP1, SLC16A10, LTBP1
Column: mmc3.xls-gProfiler-Symbol
Caption: Multimedia component 3

Genes (24): ELN, LTBP1, CTNNBL1, ME1, NCOR1, ALPK2, INSR, RBFOX2, NEB, MTMR1, RSRP1, ABI3BP, CLINT1, STAU2, MYH4, ATRN, SLC16A10, MYBPC1, ZFP90, AP5S1, PEMT, SND1, LRRFIP1, INVS
Column: mmc3.xls-gProfiler-Official_name
Caption: Multimedia component 3

Genes (256): FBH1, R3HDM1, PPHLN1, TMEM126A, MAPKAP1, MYBPC1, RIC8B, NSD3, ITIH4, DTX2, PPARGC1A, KLF10, DNM1L, INTS6L, ST7, MYH11, CWC15, AASDHPPT, KAT6B, SOD3, CPEB2, PPIP5K2, CBS, LTBP1, NUMB, FDPS, MSI2, CDC7, TMEM116, MCUR1, MTMR1, PPIP5K1, SON, USP2, TSNAX, RERE, ZFP69, DDX46, NCOR1, GBP5, MYH4, TRMT1, METTL17, RNF145, RC3H1, LCLAT1, LRRFIP1, DXO, OFD1, ZNF692, LRP5, MGST3, ATF6B, TEX9, ZNF691, PHF11, PEMT, WDR7, AGA, APBB2, ITGB1, FHL1, CFLAR, B4GALT7, RBFOX1, FGF2, RNASEH2B, IFT27, ENDOV, LMAN1, ME1, MCAM, NFKBIB, SORBS1, PICALM, ABLIM1, GAA, NFX1, REPIN1, GMNN, AKAP8L, AP5S1, NAP1L4, CUX1, ADAM15, MICAL3, KIAA1217, ATRN, CTNNBL1, CLDND1, NIPA2, SNX4, MYL1, LRCH3, INF2, POSTN, NT5C2, CD55, ZHX2, SLC16A10, ADGRG6, DOP1A, OBSCN, ZNF34, ARB2A, MSH2, SRSF5, CNPY3, CLK3, TIPIN, ELN, DLGAP4, PCNT, RBM26, PHLDB2, RGS3, DMXL1, ZRSR2, STAU2, DDO, UBR4, SMARCC2, MYH14, CLASP1, ATRAID, RSRP1, MON2, NBEAL1, USP54, FUBP1, BNIP2, SSBP1, SCD, PLEKHA5, INVS, ITPRID2, SLC25A17, GPATCH4, NPNT, FAM13A, MAP4K3, MPDZ, LRP1, DAAM1, PFKFB3, BBX, DAB2IP, RBFOX2, PRRC2C, PIK3R1, INSR, ITGB3BP, ARID4A, MYCBP2, ANKRD46, CEP95, KIF23, PRKAG2, C2CD5, CLINT1, PLGRKT, NEB, GIPC1, PPP1R12A, RAPH1, PLIN1, TNRC6A, ATN1, TFDP1, AFDN, FAM32A, VPS54, MINK1, FLNA, ZNF470, NMRK1, WNK1, TMEM170A, ZNF207, SAE1, KIAA1191, CLCN1, MORF4L2, GLRX2, SPOPL, LMO7, ANKRD11, SND1, BDH2, TMEM65, ISLR, VLDLR, ACSF3, NUDT13, PTPN13, SYNRG, CISD2, ABCC9, EYA4, RPP14, CDK2, NCOR2, ALPK2, PICK1, SKIC2, MRPS26, PRIMPOL, COL12A1, SPTAN1, USP8, AP3S1, ZNF205, ATP13A5, RALGPS1, ZDHHC16, TRMT11, CLIP1, ZFP90, MBLAC2, MYH10, FBXW2, STAMBP, FN1, MIEF1, TP53INP1, ZNF383, RARS2, POFUT2, TBC1D31, TXNL4A, AURKAIP1, SSBP3, MXRA7, ABI3BP, SPATA7, DYSF, MORC2, ARMCX6, GPATCH8, USP45, ALS2CL, FAM168A, DPF3, ZMYM1, ST7L, HACD3, ESF1, OBSL1, WBP1, TUSC3, ASB2, ITSN1, PCED1A, PKIA, MDM4, OSGEPL1
Column: mmc2.xls-gProfiler-Symbol
Caption: Multimedia component 2

Genes (228): INVS, DAB2IP, SPOPL, REPIN1, WBP1, CLDND1, MYL1, APBB2, FAM168A, PPIP5K2, PICALM, BDH2, OFD1, CLK3, ME1, PEMT, ALS2CL, TRMT11, USP54, RNF145, ACSF3, SNX4, GPATCH4, ITSN1, PPP1R12A, FUBP1, GBP5, ABCC9, TRMT1, ANKRD46, GLRX2, ZFP90, PPIP5K1, NPNT, NAP1L4, RAPH1, DPF3, NFX1, DTX2, TEX9, SPTAN1, KIF23, CFLAR, ISLR, DDO, NUDT13, NSD3, CISD2, ITGB3BP, OBSL1, MINK1, GMNN, ATRN, NT5C2, CD55, SLC16A10, TMEM65, MYH14, SMARCC2, RNASEH2B, GIPC1, GAA, CLINT1, RGS3, DOP1A, RBFOX1, INSR, ST7, RBFOX2, CUX1, ZNF205, ANKRD11, ELN, ZMYM1, MYCBP2, PLEKHA5, USP2, CTNNBL1, ZHX2, POSTN, BNIP2, ATP13A5, EYA4, WDR7, PPARGC1A, PIK3R1, RSRP1, RALGPS1, SAE1, FN1, CDK2, KIAA1217, ABLIM1, ATF6B, TMEM126A, MON2, PLGRKT, FBXW2, ITGB1, ZNF691, NUMB, ZNF383, PRKAG2, PRRC2C, ADAM15, PHLDB2, ENDOV, SOD3, MGST3, ESF1, MYH4, MPDZ, FBH1, LTBP1, ARID4A, NCOR2, MAP4K3, ALPK2, MTMR1, RARS2, ST7L, AP5S1, MSH2, SON, CLIP1, SSBP1, TIPIN, BBX, TMEM116, SCD, TP53INP1, AFG2A, NEB, LCLAT1, RC3H1, CPEB2, PTPN13, TNRC6A, ARB2A, MORC2, AFDN, NMRK1, RERE, NBEAL1, ZNF692, CLASP1, LRP1, LMO7, INF2, STAMBP, FHL1, LMAN1, DNM1L, LRP5, MYH11, DMXL1, POFUT2, LRRFIP1, IFT27, ABI3BP, CEP95, MBLAC2, LRCH3, OSGEPL1, DDX46, CNPY3, TUSC3, DLGAP4, SLC25A17, METTL17, KLF10, INTS6L, ITIH4, RBM26, DAAM1, NCOR1, PCNT, ZNF34, AURKAIP1, SPATA7, PLIN1, AASDHPPT, PICK1, MORF4L2, SND1, DYSF, GPATCH8, KIAA1191, KAT6B, MYBPC1, COL12A1, PPHLN1, CWC15, MCAM, PFKFB3, MYH10, NIPA2, ZDHHC16, SYNRG, STAU2, AKAP8L, PCED1A, MICAL3, ATN1, ATRAID, AP3S1, CLCN1, VPS54, OBSCN, ASB2, SORBS1, MSI2, TXNL4A, CDC7, VLDLR, USP45, ITPRID2, ZNF207, B4GALT7, NFKBIB, MXRA7, AGA, RIC8B, UBR4, R3HDM1, FLNA, USP8, WNK1
Column: mmc2.xls-gProfiler-Official_name
Caption: Multimedia component 2

Paper: PMC10682031
